Paper: PMC3522587
Source: Rummagene, which extracts columns of genes from supplementary tables. Genes are given as human symbols even where the study used another organism, and not in the table's order.

Column: pone.0051954.s003.docx-0-Table_S2_Suggestive_and_genome-wide_significant_genetic_variants_identified_by_measured_genotype_analysis_12
Caption: **Table S2**  Suggestive and genome-wide significant genetic variants identified by measured genotype analysis. (DOCX)  Click here for additional data file
Genes (667): RGS7, LIN28A, KCNK5, SNX29, FSIP1, PRDM5, SLC4A1, SAMD5, CUL9, KLK4, CARD9, SLC22A23, HPSE2, ANAPC1, ADORA3, FGFRL1, COL23A1, SLC29A3, ZNF446, TRAPPC9, ADCY5, PBX4, RYR2, SNRPN, MXD3, SGCD, NDRG2, C8orf34, ICOS, SPOCK3, LEMD2, ADAMTS19, DCHS2, GMDS, COLEC12, RBFOX1, SLC30A8, TMEM178A, FBXL7, B3GAT2, CRCT1, KCTD15, CCDC27, IREB2, MNDA, ARMC1, DLG5, TWIST1, ADCYAP1, FARP1, TFAP2B, TGFA, ANO10, FUT8, SCG5, ADAMTSL1, KDM8, CD53, SLMAP, MRPL48, CEP152, FICD, MAGI2, CBS, PFDN4, DEUP1, TUBD1, PARP4, NIBAN1, CPEB4, MBNL2, SERPING1, OLFM4, NCEH1, CC2D2A, LRP2BP, CADM1, FSTL1, AIM2, DLC1, ZEB2, TMC1, ARHGAP11A, CCR2, MAFB, DMRT1, CLDN23, SPAG17, UGT2B7, RARS2, QTMAN, TMEM229B, PLPPR5, DSTYK, EEPD1, IFNGR2, CABCOCO1, DDIAS, AAR2, MAPK15, LRRC7, FSCB, PTPN22, HR, GRIN3A, KCNN2, UBE3A, SPECC1, ESR1, DLG2, PRMT9, IGSF9B, AP4B1, OLFML3, AOAH, GPC5, CITED2, SLC25A48, GRK5, SAMD4B, PRTFDC1, SIPA1L1, SRL, ZPR1, PPP1R12B, EPHA6, AFAP1L1, MYO16, GASK1A, KCNIP4, SLIT1, SRRM4, BAK1, DEFB128, TMEM132D, TMED9, TICRR, SLC28A3, FAM110A, DLGAP1, POM121C, ANKS1A, CLEC16A, ITGBL1, DPP10, ZNF585B, NPM2, HS3ST4, RFC5, TRPC4, UBXN2A, PKP4, FOXD2, LMX1A, HPD, FCER1A, RIDA, PVALB, PKP2, SRP14, MYO15A, CIMAP1B, RLN3, CCDC33, BTBD8, TOMM20, CYP2E1, SUSD1, B3GALT1, RTN4R, MYO1B, MBOAT7, PRELID2, HIGD1A, PCDH7, TOM1L1, GLRX5, ECE1, KPNA3, GPC6, IFI16, EMX2, CFAP77, PTPRN2, RPS6KB1, RSBN1, EEF1AKMT2, OR10J5, ODAD2, TENM4, PHTF1, RFC3, RSBN1L, CYLC2, RHPN2, PTPRD, NDUFA8, CUTC, MYB, ISG20, ANKS1B, DAPL1, SCG2, PCF11, NIPSNAP3B, FHOD3, LPP, SDK1, NIPBL, KCNB1, TRIM67, NTM, OTUD7B, ZNF804A, TPGS2, INSC, MRPS22, UNC5C, EPSTI1, LAYN, NALF1, PHACTR2, C11orf21, MDGA2, PRKD1, MTERF1, PAK6, ADAMTS20, TEX35, DHX57, ZNF536, KLHL31, OSMR, KCNK15, PYROXD2, KLHL1, ENPP1, TACC2, ACBD7, WDR59, MACROH2A1, CA8, SPINK1, AK8, EDEM3, TMEM45B, CBLN4, PRM1, PSD3, EBF1, NRG3, KBTBD11, RSU1, MTNR1B, HDAC7, ACTR3B, CHST11, FAM185A, TSEN34, SH3GL2, TBL2, FGGY, ATAD2B, PARD6A, ABLIM1, BDP1, DOCK8, WHRN, ECHDC1, BAIAP2L1, BDKRB2, NOS1AP, SYNE3, TSC2, NFE2L3, GSG1L, OR52K1, RIN2, CRYL1, RICTOR, AADACL4, TM9SF2, NRF1, STIM2, RESF1, MVB12B, DBI, TBX5, FCSK, PAK5, FBP1, SCRN1, CDH4, UBTD1, PMEPA1, THBS2, ENTREP2, RAMP1, RAB6A, GPRC5B, OR10J1, DAOA, LINGO2, NBEAL1, ERBB3, TLL1, ATP12A, ANKRD16, PRKG1, ARHGAP24, NCKAP1L, PHTF2, SLC35A1, PPARGC1B, KLKB1, SNRK, HPS1, NPAP1, PCDH18, RASGEF1A, SAMD4A, SLC36A4, TMC2, OR5T3, CCDC13, ARHGAP28, CCND2, FAS, TTLL7, DCP1B, HDAC9, MPRIP, FHDC1, CHN2, HLX, SAMD13, AQP2, SMYD3, TANK, PKNOX2, LRRK2, TLR4, ARHGEF3, TMEM18, SSTR4, C16orf96, LHPP, PTDSS1, NLRP8, RYR3, ITGB7, POU3F2, RBBP6, GTF2B, DCTD, AUTS2, DAB2IP, SEMA3A, ATXN7L1, ETS1, ANKAR, ORC3, SPNS3, AGMO, FERD3L, ACAD8, APOA5, DENND3, CPSF2, MAEA, PLD5, NUP153, YTHDC1, C19orf18, TPRN, DSCAM, RAB17, SEMA5A, NELL1, TREX1, ACTL8, PATJ, GALR1, AOPEP, MIEF1, GCH1, SP110, ANO2, PALM2AKAP2, RIMS4, ADAMTS2, FOXF2, PLEKHG6, CSF1, SQOR, MBOAT1, VGLL3, HEPHL1, TBXAS1, MATK, SORBS1, CEP72, FMOD, LMTK1, CFAP418, EVA1A, RAD51B, PANK4, SS18, CCDC91, ZNF254, PLEKHS1, KLHL23, CSMD1, CD46, SHANK2, UVSSA, EDNRA, MYO10, UBR2, CLYBL, SGCZ, NUDT7, MLN, IGSF11, DSC3, DPYSL5, SLCO3A1, ZC3H4, OLFM1, TFPT, TRIB1, ARPC2, OR52M1, ADSS2, HTATIP2, JDP2, PDCL, AEBP2, WNT4, STON2, GRIK2, HMOX1, ARAP2, ABHD2, HAS2, BMP2, IPMK, GRID2, ICA1, S100P, SPATS1, EFNA1, FOXL1, FAM53B, PDZD2, SMIM20, SERPINA12, SYT6, DDX60L, TMOD1, RNASE1, ADH5, CTCFL, OR2A5, CEP83, NOX4, TAFA2, HMBOX1, CAMK2A, CHRNA3, RNFT1, TIMP2, CPT1A, CD83, SLC6A5, GRIA1, CREBBP, UBXN11, MAGI3, CNTNAP2, CHL1, DRD1, DCLK1, HMGCLL1, HECW1, CDKAL1, RNF2, ARHGEF28, RASEF, CACNA2D1, NAP1L1, NAV1, C2CD4C, ELAVL4, CACTIN, ILF3, LYN, VSIG10, SRSF10, ELOVL6, SOX11, BACH2, KIF6, SLC25A2, CIMIP1, NAV2, CLTB, PKHD1L1, RASSF10, KCNV2, BCAS3, NACC1, XDH, MACROD2, NXT1, GALNT13, MYO3A, SORCS2, MOXD1, KLRK1, CCDC69, GPR141, AATF, BTBD3, LRFN2, ITPR1, SPAG16, TP53TG3B, BRAT1, MAX, GRXCR1, AFG1L, SETD4, PDE4D, DYNC1I1, RASAL2, SLC8A1, KCNJ2, FAM209B, ADGRV1, CAMK1D, PNRC2, VWA5A, MRPS24, E2F3, CELA1, ACKR1, ASTN2, TGFBRAP1, FYB2, SYT1, UNC13A, CD109, KDM4C, CPLX2, GTF2E1, CTNNA3, ALKBH5, ENAH, NMNAT2, GCN1, PIP4K2A, PLEKHG1, C2orf42, CDC50B, BET1, PKD2L1, ABO, PMS1, BICC1, PLOD2, UBXN7, ZNF217, CCN5, TCFL5, GREB1, KCNN3, ACMSD, TSBP1, GNAS, MMD, COX15, CD93, CRYBG2, KMO, SLC46A3, GCK, POLD1, SLC19A3, RAB28, ARHGEF10L, IL1RN, CDH20, NOX5, IL10RA, USP6NL, LRATD2, COL4A1, CCR3, EHF, TMEM82, RP1L1, ADGRL2, PKN3, CFAP299, CACNB2, GUCY1A2, PAX6, METTL15, DCC, ASB3, LIPC, PCSK2, MPP7, ASIC2, HERPUD2, TTC8, RADIL, RABL3, RHOT1, NXPH1, MTUS2, PCBD1, MYO3B, FUT2, SNRNP48, SPTB, MOV10L1, BICD1, CNTN5, LIPG, PSAT1, MSRB2, ABCC9, KLHL29, EQTN, SUPT3H, ZBTB46, MPHOSPH6, GABRB1, RNFT2, PPM1H, WDPCP, PZP, NREP, CDK5R2, CYB561D1, FBXO47, PLGRKT, PLA2G2D, ZNF470, SHISA6, ECT2, CRACR2B, CDH2, INCA1, SLC22A11, ATP8B3, KIRREL1, TUBGCP6, EXT1, UMODL1, PIK3C3, LNPK, CSAD, PUM3

Column: pone.0051954.pdf-3-Unnamed_3
Genes (8): ZPR1, PCSK2, GCH1, KLKB1, RNASE1, APOA5, MPRIP, MTNR1B

Column: pone.0051954.pdf-6-Unnamed_1
Genes (5): CTCFL, ARHGAP11A, CHRNA3, MATK, TMEM229B
